Paper: PMC11416684
Source: Rummagene, which extracts columns of genes from supplementary tables. Genes are given as human symbols even where the study used another organism, and not in the table's order.

Column: mmc1.pdf-2-A
Genes (24): CD40, PTPRM, ADGRE5, TGFB1, BTLA, IL2, NAMPT, PTPRC, SELPLG, CRYGC, F11R, ALCAM, CD99, CD46, FN1, CD22, ITGB2, SEMA3F, MIF, GRN, KIT, CD86, CD6, MPZ

Column: mmc1.pdf-2-Unnamed_0
Genes (33): NAMPT, CD6, MIF, IL7, ADGRE5, FGF7, ALCAM, GRN, CD40LG, PTPRC, CD22, RETN, ICAM2, TNC, CD46, BMP5, FN1, JAM3, ANXA1, NEGR1, SEMA4D, JAG1, TGFB1, EFNB1, CD99, BTLA, ITGA4, IL16, PTPRM, ITGB2, SELPLG, MPZL1, CD86

Column: mmc1.pdf-2-Unnamed_1
Genes (25): KIT, ALCAM, FGFR1, MPZL1, CSF1R, NOTCH2, CD55, SORT1, CD6, PTPRC, NEGR1, PTPRM, JAG1, FPR1, SDC1, EPHB1, CMKLR1, CD4, F2R, PILRA, TNFRSF14, CD22, SELL, CD28, CD44
